Gene lists read by software from the paper's tables and supplementary files (Rummagene). Names were converted to human gene symbols, whatever the organism studied; row order is not kept.

Genes (16): CBLN4, CSMD3, DCC, ERBB4, FMN1, FTO, GRB14, PADI1, PPM1H, PTPRD, PXDNL, RBFOX1, RNF144B, SSBP2, STXBP5L, TMTC1
Column: 12863_2019_Article_797.nxml--Gene_Nearest
Caption: Figure **1**  The two-stage MO-GWAS and joint analysis results of 52 SNPsORFTORBFOX1RP11-638 L3.1TMTC1CBLN4CSMD3ERBB4LOC102724612TRPC3, KIAA1109LOC100616530, C8orf37-AS1CTB-118 N6.3 / SEMA6APADI1LOC102724080, GAS1RPL13AP23 (Pseudo), OS9RPS3AP52 (Pseudo), RPL12P34 (Pseudo)SSBP2RPL13AP23 (Pseudo)STXBP5LDCCFMN1SHPK / TRPV1PXDNLLRP6, MANSC1LOC102724158PTPRDPPM1HRP5-1166F10.1 (Pseudo)FAT2 / SLC36A1GRB14RNF144B

Genes (24): ABCG2, ADAMTSL1, ANKRD55, CCDC170, CHRM3, CPT1A, CTNNA2, ERBB4, EYA1, FTO, GRB14, INPP4B, MOB3B, MYT1L, NAALADL2, PADI1, RBFOX1, RYR2, SCG5, SHPK, STOX2, STXBP5L, TYW1B, ZNF536
Column: 12863_2019_797_MOESM1_ESM.docx-1-TableS2_The_Top_80_significantly_associated_SNPs_in_the_first_stage_of_the_GWAS_3
Caption: Additional file **1**  Additional file 1: Table S1. Comparison of the basic characteristics of the MO and controls between the stage 1 and stage 2. Table S2. The top 80 significantly associated SNPs in the first stage of the GWAS. Table S3. Replication study of the 85 loci associated with BMI in the Japanese population. Table S4. The association between the rs116917414 and BMI. Figure. S1. The LD plot of the FTO gene on Chr 16

Paper: PMC6921553
